Paper: PMC12595857
Gene lists read by software from the paper's tables and supplementary files (Rummagene). Names were converted to human gene symbols, whatever the organism studied; row order is not kept.

Column: 13148_2025_1993_MOESM3_ESM.xlsx-Sheet2-Unnamed_4
Genes (53): ABCC6, ACTR3, ATL3, CDK14, CHMP6, CLPB, CR2, DAD1, DEFB112, DMRT2, EBF4, EEF1A1, ELOA, EPG5, FABP5, FAM149B1, FGFBP1, FOXO6, FZD2, GNAS, HCAR2, HIVEP3, HOMER3, HPF1, KLHDC7B, LETM2, LMNB1, LMO1, MAP3K14, NAE1, NAP1L4, NDST2, NOTCH4, NSMAF, PACSIN2, PEAR1, PHB1, PLPPR3, PRG4, PRTG, PTGER4, PXDC1, RFTN1, RILPL2, RNASE4, RNF24, RPRD1B, SERPINA12, SLC25A19, TMEM245, USP38, ZNF28, ZNF331

Column: 13148_2025_1993_MOESM3_ESM.xlsx-Sheet2-Unnamed_11
Genes (116): ACSM6, ACTN1, AHNAK, AHSA1, AK2, ALG10, ALPK1, APBB1, ARHGAP32, ARHGEF3, ARID1A, BIVM-ERCC5, BMP3, BRINP2, CCL17, CCM2, CCNI2, CHI3L2, CHRNB2, CLEC16A, COMMD1, CPNE5, CRIM1, CYP2D7, CYTH1, DBNDD1, DBNDD2, DCHS1, DDR1, DGKZ, DOCK10, DOK2, ECE2, ECRG4, EEA1, EIF2AK3, FAM133B, FAM53A, FOXE3, GABARAP, GAK, GALNT2, GDPD4, GJA5, GMPPA, GNG2, HMOX2, HNRNPA3, HTR2A, IGF2, INSYN2A, INTS6, JAK1, JAKMIP3, KDM2B, KLRC1, LAMA3, LASP1, LCLAT1, LCP2, LIME1, LMNB2, MAN2A1, MAP3K1, MKI67, MMP19, MS4A4A, MTMR2, MTSS2, MTUS2, MYH9, MYL3, NANOS3, NME6, OR10A5, OTOG, OXNAD1, PAFAH2, PLEKHF2, PLEKHM2, POLR3GL, POTEA, PPP2R5C, PRRC2B, PSD4, PTCHD3, RAD23B, RARS1, RASA3, RBBP8NL, RCN1, RNF217, RPUSD1, RYK, SERINC2, SKA3, SLA, SMOC2, SPATC1, SPRN, SQSTM1, TBC1D16, TCF7, TNRC6C, TNXB, TOX2, TRIM49, TRPS1, TTC34, TXNIP, UCP3, UTRN, XKR4, ZBTB4, ZHX2, ZNF775

Column: 13148_2025_1993_MOESM3_ESM.xlsx-Sheet2-Unnamed_20
Genes (546): AADAC, ABCC1, ABLIM1, ABLIM3, ACSM6, ADAM11, ADAM33, ADAMTS16, ADAMTSL4, ADCY8, ADCYAP1R1, AEBP2, AGO2, AGT, AHCYL2, AHNAK, AHR, AKAP13, ALG10, ALG10B, ANGPTL4, ANKRD12, ANKRD33B, ANKRD6, ANKS1B, ANP32E, ANPEP, AOC1, AP1G2, APOA1, APOBR, APPL1, ARHGEF12, ARNT2, ARPP19, ARSK, ASB18, ATF4, ATP2A1, ATP8B3, ATXN7L3B, AXIN1, B3GNT7, BASP1, BATF3, BCL2L2-PABPN1, BCO1, BET1, BIRC3, BLOC1S4, BMPER, BRD3, C10orf53, C11orf58, C11orf91, C19orf12, C1QTNF2, C1R, C1orf198, C7orf25, CACNA1C, CACNA2D1, CACNG4, CALCR, CALM2, CAMK2A, CAP1, CAPN2, CAPN9, CAPZA2, CBX1, CC2D2B, CCDC200, CCDC33, CCL28, CCL5, CCNJL, CCNK, CD34, CD63, CD86, CDC42BPA, CDC42EP3, CDCA7L, CDH4, CDYL2, CEBPA, CENPC, CENPW, CILP, CLDN10, CLIC6, CMIP, CMTM8, CNIH3, CNKSR3, COL14A1, COL19A1, COX11, COX7C, CPEB3, CPOX, CR1, CR1L, CRBN, CRIP1, CSF1, CTH, CTSW, CTTNBP2NL, CUTA, CWC15, CX3CL1, CYB5B, CYP24A1, CYRIB, DAAM2, DAD1, DBNDD1, DCLK2, DCTPP1, DERL1, DGKD, DHRS1, DHX32, DIPK2A, DISP3, DLK1, DMKN, DNAAF10, DNAH9, DNPEP, DOP1A, DSG2, DTNBP1, DUSP4, DYNC1LI1, DYNLT5, EBF1, EBF3, EFCAB11, EFHD2, EFNB2, EHMT2, EID1, ELF1, ELN, EML1, EMP1, EMX2, ENPP7, EPS8L3, ERG, ERH, ERN1, ESRRG, ETNPPL, ETV1, EXOC3L4, EXOC6, EYA4, FAM13A, FAM241B, FAM76B, FARP1, FARP2, FBN2, FBXO10, FBXO5, FCER2, FCGBP, FCGR3B, FEM1B, FGF8, FHL2, FJX1, FKBP5, FLT1, FMN1, FMO2, FOXN2, FRAS1, FRMD1, FURIN, GADL1, GAL, GALNT11, GAPVD1, GATA6, GBE1, GCNT1, GFOD1, GJA1, GJA8, GLIS3, GLRX5, GLYATL2, GNAS, GPAT3, GPD2, GPR146, GPR149, GPR45, GPR61, GPSM2, GRB10, GRIK2, GSE1, GSN, GTF2H1, GTF2I, HBS1L, HECA, HHLA1, HNMT, HNRNPA1L2, HNRNPCL1, HNRNPF, HVCN1, IGFL1, IL10RA, IL33R, INPP4B, INPP5A, INSIG1, IPO8, IRF2BPL, IRX2, ITGA6, ITGB1BP1, ITIH5, KALRN, KCNG3, KCNH2, KCNJ18, KCNJ9, KCNQ3, KCNS3, KCTD17, KIFC3, KIRREL1, KLF9, KLHL21, KRT85, KRTDAP, L3MBTL1, LAPTM4B, LARP7, LDHA, LDLRAP1, LGALS1, LGALS3BP, LGR6, LHFPL2, LIMCH1, LIN54, LIPK, LMNA, LPXN, LRIG3, LRIT2, LRP2, LRRTM1, LY75-CD302, LYL1, LYPD6B, MAB21L2, MACF1, MACIR, MAFB, MAL, MAP2K3, MAPK8, MAPKBP1, MATCAP2, MED9, MEST, MFSD2A, MGAT5B, MMACHC, MME, MPRIP, MRPS22, MST1, MTHFR, MTUS1, MYO1E, NAA11, NALF1, NANOS1, NCAM1, NCKAP5, NECTIN2, NEK2, NEK9, NEMP2, NEU1, NEURL1B, NFE2L3, NFIB, NFKBID, NIPAL3, NLK, NME1, NOP53, NPAS3, NR2F2, NUDT3, NUP214, NUP35, NXNL2, OCA2, OGFOD3, OPRL1, OR2H2, OR4E1, OR5AR1, OSBPL1A, OSBPL2, PALM2AKAP2, PCDHGA1, PCDHGA5, PCDHGB1, PCOLCE, PDGFC, PDGFRA, PEBP4, PEF1, PEG10, PEX10, PEX14, PEX2, PGBD5, PGR, PGS1, PHACTR2, PHOSPHO1, PID1, PIH1D1, PIK3C2G, PIMREG, PIRT, PKDCC, PLEC, PLEK, PLEKHB2, PLEKHG4B, PNLIPRP3, PNMT, PODN, POP1, PPM1L, PPP1R9A, PPP2R2C, PPP4R2, PRDM11, PREX1, PRKCE, PRMT2IP, PRMT6, PRXL2B, PSMG1, PSTPIP1, PTBP3, PTF1A, PTOV1, PTPN12, PTPN13, PTPN4, PTPRF, PTPRK, PTPRU, PXDN, PYGL, QDPR, RAB43, RABAC1, RAD21L1, RANBP1, RANBP6, RAPGEF5, RARG, RASAL1, RASGEF1A, RASSF1, RBM17, RBM5, RBMXL1, RBPJ, RCAN3, RCC2, RCVRN, RETREG1, RFFL, RFX2, RGS3, RIPOR3, RNF125, RNF133, ROBO2, ROR1, RP1L1, RPF1, RPH3A, RPL7, RPP21, RPS3, RRAS2, RSU1, RUNX1T1, RXRA, RYK, SAMD3, SAMD5, SBDS, SDK1, SEMA3D, SEMA4A, SERPINB3, SERTAD3, SESN3, SH2B3, SH2D1B, SH2D7, SH3D19, SH3GL2, SH3PXD2B, SIRPA, SLC29A1, SLC2A10, SLC30A4, SLC34A3, SLC35B4, SLC35F4, SLC37A4, SLC4A9, SLC7A10, SMAD7, SMIM1, SMYD3, SNRPD1, SNTG1, SOWAHB, SP4, SP6, SPCS3, SPMIP2, SPNS2, SRGN, SSBP4, ST6GAL2, ST8SIA2, STAMBPL1, STARD3NL, STK40, STOM, STOML1, SUCNR1, SULT1A2, SUMF1, SUPT7L, SURF4, SVIL, SVOPL, TANC1, TANK, TARP, TBCD, TBKBP1, TBX21, TCN1, TENM2, TEX264, TFPI, TFR2, TGFBR1, THSD7B, TICAM1, TINAG, TLR4, TMC3, TMED2, TMEM115, TMEM145, TMEM158, TMEM17, TMEM265, TMEM61, TMEM91, TNF, TNFRSF6B, TNIK, TNNI3, TNR, TP53RK, TPD52L1, TPST2, TRABD, TRAF6, TRIB1, TRIM36, TRMT112, TSHZ2, TSN, TSNARE1, TSPAN4, TSPAN8, TSPAN9, TTC39A, TTC39C, TXNDC2, TXNL4B, UBE2O, UBE2Q1, UNC45A, UNC80, UNCX, UNKL, USP47, VAV2, VGLL2, VKORC1, XKR5, YWHAZ, ZBTB7C, ZFHX3, ZFP36L2, ZFP37, ZFP90, ZFTRAF1, ZNF184, ZNF207, ZNF331, ZNF385C, ZNF454, ZNF462, ZNF467, ZNF502, ZNF580, ZNF593, ZNF618, ZNF664, ZNF862, ZNF92, ZSCAN20, ZSCAN5A

Column: 13148_2025_1993_MOESM3_ESM.xlsx-Sheet2-Unnamed_27
Genes (199): ACTL8, ACTR3B, ADAMTSL5, ADGRD1, ADGRL4, AGAP3, AHCYL2, ALKBH3, APOB, ARC, ARHGAP40, ARL14EPL, ASNS, ATP1B3, AVEN, BCL11B, BIRC3, BRF2, BUB3, C1QL1, CAMK2B, CAPN2, CASC3, CASZ1, CCDC175, CCDC184, CCDC8, CD58, CDH17, CDK11A, CDK14, CDV3, CDX1, CHIT1, CLSTN1, CPT1B, DAB1, DAGLA, DCLK1, DDX47, DHX16, DICER1, DMTN, DPP6, DRD5, EEIG2, EIF4E1B, EMC6, EN2, ENGASE, ENPP6, EPS8L2, ERP44, ERRFI1, ESRRB, EXOC3L2, EXT1, FAAP20, FAM110B, FAM204A, FAM20B, FAM20C, FAM222A, FANCC, FARSB, FBLN7, FBXL14, FCGR2A, FGF17, FHL3, FLCN, FOXK1, FOXP1, FXYD1, FZD10, GABRG3, GALNT13, GATD1, GATD3, GBX2, GET4, GOLGA3, GOLT1A, GPR153, GRM6, HDDC2, HOXC4, HTRA3, IFI44L, IGDCC3, IGFBP3, IGSF9B, IHO1, IQANK1, IRF8, KCNE1, KIF21A, KIF26A, KIF5C, KNCN, KRTAP10-11, LELP1, LILRB4, LMX1B, LYL1, MAD1L1, MAEA, MAP4K2, MED17, MED9, MFSD2B, MICA, MINAR1, MROH1, MSX1, MSX2, MT1H, MTERF4, MUC6, NFKBIZ, NKD1, NKX2-4, NMRAL1, NR2E1, NRXN3, OR2T11, OTOG, P2RX5, PABPN1L, PACSIN1, PARD3, PDIK1L, PGAM2, PIP4K2C, PKDCC, PLEK, PLPP2, POLR2D, POLR3GL, PRKAR1B, PRKCZ, PRSS3, PTBP2, PTPN1, PTPN5, PXDN, R3HDML, RASD1, RGS4, RIMS4, RNASE7, RNF144B, RNF17, RNF40, RNF44, RWDD1, SCARA3, SDK1, SELENOM, SEMA3C, SFXN5, SLC22A8, SLC6A2, SLC8A2, SMOC2, SPDEF, SPEG, SPPL2B, SPRY1, SSTR1, STK24, STX8, SYBU, TAC4, TACC2, TBCA, TBX15, TBX3, TCF25, TM2D3, TMEM45B, TMEM61, TNXB, TP73, TRPV1, TSPAN4, UCN, UNC5A, USP29, USP46, USP6NL, UTS2R, VGLL4, XRCC2, ZFAND2A, ZNF304, ZNF423, ZNF707, ZNF92

Column: 13148_2025_1993_MOESM3_ESM.xlsx-Sheet2-Unnamed_34
Genes (48): ABCB10, ADAT2, ARHGAP35, ARHGEF26, BCLAF1, C14orf180, CADM4, CCDC174, CDK14, CHRNB2, CHSY1, COX7C, CSAD, CYP27C1, DGKI, DPYSL3, FBXL12, GABRA1, HLA-F, IFIT3, KCNK4, KLHL12, LAMA2, MAP2K4, MAP3K13, MECR, MUCL1, MYNN, PHOSPHO1, PREP, PRIMA1, PSMB2, RIMS2, SCAMP4, SCP2, SLC39A14, SPMIP3, TBC1D14, THSD7A, TNFAIP8, TTLL13, UBE2J1, USF2, VCAN, YTHDF2, ZER1, ZNF682, ZNF790

Column: 13148_2025_1993_MOESM3_ESM.xlsx-Sheet2-Unnamed_41
Genes (236): ABI2, ABLIM1, ACER2, ACVR2A, ADARB2, AK1, AKAP13, AKR1D1, ALDH1A2, ALDH3A1, ALDH3B2, ANKK1, AP3D1, ARHGAP18, ARHGAP24, ARNT2, ASAP1, ASTN2, ATXN2, AUTS2, B3GALT1, BMPER, BRD7, C2CD2, C8B, C8orf58, CACNA1D, CBLB, CCDC185, CCDC71, CCDC88C, CCR7, CD300LD, CD36, CDC25B, CGA, CHN2, CHRNA10, CNGB1, CNOT6L, COL27A1, CPEB4, CRHR1, CRYBG3, CSNK2A1, CTAGE1, CXXC4, CYFIP1, CYP4X1, DAB2IP, DCHS1, DDC, DDX52, DEFB126, DICER1, DIP2A, DPYSL4, DRG1, DTNBP1, DUSP16, DUSP4, EBF1, EFNA5, EHD2, EHMT1, ELOVL3, EPPIN-WFDC6, ERC1, ERH, ERN1, ERN2, ERVFRD-1, ESYT3, EXTL3, EZR, F2, FAM114A2, FIMP1, FIZ1, FOXL1, FRAS1, FTO, FZD9, FZR1, GABBR1, GFRA2, GLB1L3, GNG4, GP5, GPAT3, GRIN2A, GRSF1, GSX1, HHIPL2, HMCN1, HNRNPD, HOMER2, HOOK3, HPSE, HS3ST1, HSPA4, IGF2BP3, IKBKE, INHBB, INSYN2B, ITGB2, KANK1, KCNC4, KCNE2, KCTD17, KIFAP3, KLHL29, KRT12, KRT31, LAMA3, LASP1, LDB2, LINGO3, LMOD3, LRAT, MACROD2, MAP3K7CL, MAPK8, MAS1, MDC1, MDFI, METTL3, MFN1, MICALL2, MN1, MPZL1, MSGN1, MTMR12, MTUS1, MYOF, NAMPT, NANS, NAPRT, NCF4, NES, NIBAN2, NKX1-1, NPSR1, NR5A2, NRP2, OR2H2, OR51V1, OTOGL, PHF14, PHYHIP, PIEZO2, PIN1, PIP4K2A, PKNOX2, PLXNA1, PLXNA2, PRIM2, PRLHR, PSD3, PTPN1, PURG, RAB11FIP2, RAD18, RAI14, RAPGEF1, RAPGEF2, RBM19, RFC1, RFNG, RFPL2, RIPOR2, RPS6KA2, RUVBL1, RWDD3, SCEL, SFSWAP, SH2D4A, SHC3, SHROOM1, SLA, SLC13A1, SLC22A11, SLC22A14, SLC36A3, SLC7A8, SLCO4C1, SMAD7, SMYD2, SNX29, SORBS2, SPATS1, SPMAP2, SPSB1, SSPN, SSTR1, SSTR5, ST6GAL2, STON2, STRA8, SYNCRIP, SYT4, TASOR2, TCF20, TCIM, TENT4A, TESMIN, TGM2, THBS3, TJAP1, TLR9, TMEM212, TMEM270, TMOD3, TNIK, TNNT2, TOP2B, TRAPPC12, TRIM67, TRPV4, UMPS, USP10, VARS1, WARS2, WDR43, WFIKKN1, XPNPEP1, YTHDC2, ZHX2, ZNF322, ZNF365, ZNF385C, ZNF407, ZNF575, ZNF676, ZNF703, ZNF85

Column: 13148_2025_1993_MOESM3_ESM.xlsx-Sheet2-Unnamed_48
Genes (265): ACTN2, ACTRT2, ADAM17, ADGRG1, ADORA3, ALDH3B2, ALOX15, ALPI, ALPP, AMN, ANKMY1, ANKRD24, ANKRD7, ANKS1B, ANO10, AP1S1, AP4E1, ARL4A, ATCAY, ATP10A, AXL, BHMT2, BLM, BRD2, C1QTNF5, C2orf72, CACNA1A, CACNA1E, CACNA1H, CACNB2, CACNG4, CADPS, CAMTA1, CCDC124, CCDC154, CCDC181, CCDC33, CCK, CCNI2, CDH22, CGGBP1, CLDN23, CLEC12B, CLEC3B, CMTM7, CNGB1, CPEB1, CPZ, CRB2, CYP46A1, CYTH3, DCSTAMP, DERL3, DHRS7C, DLGAP4, DMBX1, DMC1, DSTN, DUOX2, DUOXA2, EN1, ENO4, ENPP7, EPHA1, EPPK1, ERH, ESRRB, EXTL3, EYA2, FAAP20, FAM110A, FAM181B, FAM220A, FAM234A, FBXO27, FBXW11, FCRLB, FEZF1, FEZF2, FGF3, FIBIN, FIGNL2, FIP1L1, FLNC, FLRT1, FOXC1, FOXD4L1, FRMD4A, GABRA5, GALE, GAREM1, GLRX3, GNAS, GRIK2, GRK3, GSG1L, GSX1, HIF3A, HOXC11, HOXC4, HOXD3, HOXD8, HROB, HS3ST2, HSD17B8, HTR1B, IER2, IGFN1, IL17REL, IL33R, IL7R, INHBB, IRS2, IRX6, ISM1, KBTBD11, KCNA5, KCNH2, KCNK10, KCTD14, KCTD8, KDM4B, KHSRP, KLC2, KRT3, KRT7, KRTAP10-9, KRTAP5-11, LEP, LHX2, LMO1, LRTM2, LTBP1, LTBP3, LYPLA2, LZTS3, MAF, MEST, MICB, MLNR, MSI1, NEUROD2, NFATC4, NLRP7, NOTCH4, NR2F2, NRIP2, NRXN3, NSD1, NTF4, NTRK3, NUP210, NYAP2, OLIG3, OR10G7, OSBP2, OSR1, OTOP3, OTUB1, PALM, PALM2AKAP2, PARD6G, PAX7, PCDHB4, PFKP, PGF, PHLDB1, PKD1L2, PKP1, PLA2G7, PLB1, PLEK2, PNMA8B, POU3F1, PPIF, PRKG1, PRMT8, PROB1, PRSS16, PRSS36, PSMG3, PTDSS2, PTGER1, PTPN3, PTPRN2, RAC1, RAP1GAP, RASGRF1, RB1CC1, RBM38, RFX4, RGS20, RGS8, RIC3, RINL, RNF186, RORC, RPL9, RPTOR, S1PR5, SCAND3, SCML4, SCRG1, SERTAD2, SERTAD4, SEZ6L2, SHISA6, SLC15A1, SLC17A8, SLC1A3, SLC22A31, SLC22A7, SLC34A2, SLC35D3, SLC35E2B, SLC35F4, SLC6A5, SMTN, SMYD3, SOCS1, SORCS2, SOX18, SOX9, SPSB1, SRCIN1, SRRM5, STK32C, STOX2, SULT1C4, SYNM, SYNPR, SYT7, TCERG1L, TCF24, TENT5B, TFR2, TICAM2, TLR4, TMEM108, TMEM14C, TMEM219, TMEM250, TMEM63A, TNS3, TP73, TPGS1, TPSD1, TRH, TRIM29, TTC34, UCN, UNC93B1, USP35, VARS2, VPREB1, VWA5B1, WFDC2, WHRN, ZBTB7C, ZDHHC7, ZFHX3, ZNF322, ZNF557, ZNF697, ZSCAN2

Column: 13148_2025_1993_MOESM3_ESM.xlsx-Sheet2-Unnamed_55
Genes (678): A4GALT, AADACL3, ABHD13, ABLIM1, ABTB2, ABTB3, ADAMTS18, ADGRA2, ADGRL4, ADORA1, AFAP1, AGGF1, AGK, AIF1L, AIPL1, AKAP5, AKAP8L, AKNAD1, ALDH1L2, ALG10, ALKBH3, ALOX15B, ANKRD30BL, ANO3, ANO7, ANTXR1, AOC1, AP1M2, AP2M1, APBA2, APH1A, AQP7, ARHGAP25, ARHGAP42, ARID5B, ARSJ, ASB1, ASB6, ASIC2, ASNS, ATF7IP2, ATL1, ATP12A, ATP23, ATP8A2, ATRNL1, BACH2, BAGE, BAIAP2, BANP, BCHE, BDNF, BHLHA15, BIRC7, C10orf105, C11orf87, C12orf75, C17orf75, C1QTNF1, C2CD2, C2CD4A, C2CD4C, C4orf51, C6orf163, CABP7, CACNA2D4, CAD, CALD1, CAMK2N1, CAMK4, CARNS1, CASP7, CASQ2, CBLN1, CCDC152, CCDC177, CCDC196, CCDC42, CCKAR, CCL4, CCNF, CCR1, CCR2, CCR3, CCSER2, CD1D, CD93, CDC20, CDC42BPA, CDCA4, CDH1, CDH11, CDH13, CDH17, CELF4, CEP170B, CEP72, CES4A, CETN1, CFAP418, CFAP65, CFAP92, CFD, CHD1L, CHMP3, CHN1, CHN2, CHSY1, CIAO3, CKMT1B, CLCA2, CLCN3, CLEC3B, CLIP4, CNTRL, COL12A1, COL22A1, COL28A1, COL4A4, COL8A1, CORO1A, CORO1C, CPEB4, CPNE2, CPT1C, CRISPLD2, CSMD1, CSPG5, CSPP1, CTDP1, CWH43, CXCL12, CYP26A1, CYP2C18, CYP3A4, CYP4F2, CYSLTR2, DAD1, DALRD3, DBF4B, DCDC2C, DCN, DCP2, DCST1, DCTD, DCTN5, DDB2, DDR1, DDRGK1, DEFB116, DEFB121, DEFB126, DENND2B, DGKB, DGKH, DHCR24, DHX16, DISP1, DLG2, DLK1, DMAP1, DMBT1, DNAH17, DNAH9, DOC2A, DOP1A, DPP6, DPYSL3, DSC3, DSEL, DXO, DYNC2H1, DZIP1L, E2F6, E2F7, EDARADD, EDIL3, EEIG2, EGFR, EHMT2, EIF4G3, ELFN1, ELFN2, ELOVL3, ENGASE, ENPP1, ENPP7, ENTREP2, EPB41L5, EPHA4, EPPK1, ESCO2, ESRRG, ETS1, EVI5L, EYA3, F2RL3, FAM131B, FAM13A, FAM151A, FAM174B, FAT1, FBRSL1, FBXL2, FBXO42, FCRL1, FFAR2, FGD2, FGF4, FGFR3, FGFRL1, FKBP11, FLOT1, FMN2, FOLR1, FOXA1, FOXN3, FOXP1, FRAS1, FRMD1, FRMD6, FSD1L, FUT9, GABPA, GABRA1, GAREM1, GCNT2, GGACT, GJA5, GLI2, GLT1D1, GLYATL1, GNB5, GON7, GP5, GPBAR1, GPC1, GPHB5, GPHN, GPR32, GPRIN3, GRIK2, GRIK3, GRIN2D, GRIP2, GSPT1, GTPBP2, HAUS5, HBP1, HCN1, HDAC9, HERPUD2, HIP1, HIVEP2, HLA-DMB, HLA-DRA, HNF4G, HNRNPUL1, HS1BP3, HSPA9, HSPB1, HTRA1, HTRA3, IFT25, IGFBP7, IGSF5, IL17RD, INSC, IQGAP1, IQGAP2, IRAK2, IRF4, IRS2, ISG15, ISX, ITIH5, JAML, KARS1, KAT7, KCND2, KCNG2, KCNH1, KCNJ13, KCNJ15, KCNMA1, KCNQ1, KCNQ5, KDM4A, KDM4C, KIAA0232, KIAA0825, KIAA1671, KICS2, KIF26B, KIFAP3, KLF17, KLF6, KLHL29, KLK2, KLK4, KLK5, KRR1, KRT40, KRTAP10-1, KRTAP10-5, KRTAP19-8, KRTAP21-1, LBP, LCORL, LDB3, LDLRAD4, LFNG, LGALS9, LHX5, LINGO1, LINGO2, LIPH, LMX1A, LRFN3, LRIG3, LRP5, LRRC66, LRRC72, LTF, LTN1, LUZP1, LYPD5, MAD1L1, MAD2L1, MAFB, MAGEL2, MAL, MAP1S, MARF1, MAS1, MCF2L, MED9, MFAP1, MFSD2B, MGP, MICAL2, MICAL3, MICB, MIDN, MKRN2, MLYCD, MMP27, MPC2, MPHOSPH8, MRNIP, MRPL13, MRPS30, MRTFB, MS4A14, MSI2, MT1A, MTG2, MTHFSD, MTRES1, MYLK4, MYO1B, MYO1D, MYOCD, MYRFL, NABP1, NAV2, NBAS, NBPF1, NCF2, NCSTN, NDE1, NDST4, NDUFAF4, NEFL, NEK11, NEK9, NELL1, NFRKB, NIPA1, NKX1-1, NMS, NOTCH4, NPFFR2, NPM2, NPRL3, NPS, NR6A1, NRG1, NSMCE1, NT5C1A, NT5DC3, NUDT7, NWD1, OLFM1, ONECUT2, OOSP2, OPCML, OPRM1, OPTN, OR10H5, OR11A1, OR11H1, OR1F1, OR1M1, OR2C1, OR2W3, OR2Z1, OSTC, OTOP3, OXNAD1, P2RY14, PABPC1L, PALLD, PALM2AKAP2, PAPPA, PARD3, PARD6B, PBX3, PCBD2, PCDH15, PCSK6, PERM1, PFN3, PHF21B, PHOSPHO1, PI4KB, PICK1, PID1, PIP4P2, PITX2, PKHD1, PKIA, PKP4, PLA2G2E, PLAU, PLEKHA5, PLEKHN1, PLPP3, PLPP4, PLXNA1, PLXNC1, PNMA1, PNPLA2, POLR1A, PPIF, PPIG, PPL, PPM1B, PPM1H, PPP2R2B, PPP2R2D, PPP2R3A, PPP2R5E, PPP4R2, PRDM13, PRDM15, PRIMA1, PRKCE, PRKCZ, PRKD1, PRR16, PRR22, PRR23C, PRR5, PSD4, PSME3IP1, PTPRT, PTRHD1, PUM2, QRICH2, QTRT2, RAB28, RAB7A, RABGAP1L, RAI14, RAMP1, RARB, RASA2, RASA3, RBBP8NL, RBBP9, RBFOX3, RBM42, RFXAP, RGS1, RGS12, RGS7, RHOD, RIIAD1, RIMS4, RIN2, RNF126, RNF207, RNF223, RNF6, ROBO1, RPA1, RPL21, RPLP1, RPN1, RPS6KA2, RPS6KC1, RRAGC, RTN4, RUNX1, SACS, SART1, SCART1, SCG2, SCHIP1, SCN11A, SCNN1G, SDF2L1, SEBOX, SEL1L3, SEMA5B, SERPINA9, SERPINF1, SFMBT2, SGCA, SGCG, SGSM2, SH3BP4, SHANK2, SHD, SHH, SHISA7, SHPRH, SIGIRR, SIRAL1, SIVA1, SKOR1, SLC12A5, SLC22A14, SLC22A24, SLC23A3, SLC24A3, SLC25A29, SLC25A33, SLC27A6, SLC2A5, SLC37A3, SLC38A8, SLC39A8, SLC45A4, SLC4A4, SLC6A18, SLC6A20, SLC6A7, SLC7A2, SLIT2, SLN, SMAD3, SMNDC1, SNAI2, SNRK, SNRPB2, SNX31, SNX8, SOX1, SOX8, SP3, SPATA19, SPATA31A7, SPATS1, SPEG, SPG21, SPIRE2, SPMIP3, SPTBN4, SRRM1, SRRM3, SRSF5, SSTR5, SSUH2, ST8SIA4, STH, STK3, STK31, STK38, SUCLG2, SULT1B1, SVOP, SWAP70, TAC1, TANK, TAP2, TARS3, TBCD, TBX20, TCAF2, TCIM, TCTN1, TDRD12, TERF2IP, TF, TFAP2E, TGOLN2, TIFAB, TIMM44, TLE4, TMEM114, TMEM200C, TMEM229B, TMEM38B, TMEM60, TMEM67, TMEM9, TMPRSS6, TNFRSF1B, TNS3, TOM1L1, TP73, TPH2, TPO, TPRG1, TPX2, TRAPPC12, TRHR, TRIB1, TRIM26, TRIM42, TRIM48, TRIM5, TRIP13, TRMT10C, TRPS1, TST, TTC17, TTYH3, TUBA3C, UBE3C, UGT2A3, UNC93B1, USH1C, USP44, USP6NL, VAV2, VDAC2, VHL, VSTM2L, VWA5B1, WHAMM, WHR1, WIPI2, WNT16, WWC1, WWP2, XPO6, XYLT1, YPEL1, ZBTB17, ZBTB38, ZC2HC1A, ZFHX3, ZFYVE1, ZFYVE9, ZKSCAN1, ZNF17, ZNF23, ZNF267, ZNF274, ZNF300, ZNF316, ZNF350, ZNF385D, ZNF423, ZNF436, ZNF507, ZNF557, ZNF582, ZNF665, ZNF862, ZNF879, ZNF880, ZSCAN2, ZSCAN26, ZSWIM8

Column: 13148_2025_1993_MOESM3_ESM.xlsx-Sheet2-Unnamed_62
Genes (78): ACTA1, ACVR2A, AKNAD1, APOC1, ARHGAP5, ATP5IF1, BOLL, CCDC158, CCDC59, CDCA7L, CDH9, CFAP126, CFAP77, CGB2, CHST12, CLASRP, CLPSL2, CMTM7, DLGAP2, DUSP15, DYNC2I1, EPB41L4B, FAABTP, FAM204A, FBXO21, FOXD1, FOXJ3, FZD5, GABRA2, GRINA, GTF2A1, HIP1R, HJURP, HLA-C, HLTF, HOXC13, ICE1, IMPA2, KCNJ5, KLF14, L1TD1, LHX5, LINGO3, LMBRD1, LTA, MAPK15, ME3, MTRES1, MYADM, NAP1L5, NIBAN1, NPNT, NR2E1, NT5DC3, OGFR, OTX1, PAIP2, PITX2, PLCB1, RAB1B, RASGRP2, SCARF2, SEMA3C, SH3BP4, SKP2, SNAPC2, TCF7L2, TEDC2, TET3, TIAM2, TPD52, TRIM29, TRIM55, UAP1L1, WNT11, ZNF184, ZNF267, ZNF544

Column: 13148_2025_1993_MOESM3_ESM.xlsx-Sheet2-Unnamed_69
Genes (355): A1CF, AACS, AAMDC, AASDH, ABLIM2, ACOT2, ACP4, ACSS2, ADA, ADCY1, ADD2, ADGRA1, ADGRA3, ADSL, AGK, AGPAT4, AKNAD1, ALG10, AMFR, ANKRD13D, ANO2, ANXA4, APBB2, ARFGAP3, ARHGEF10, ARHGEF16, ARL5B, ASPHD2, ATAD2B, ATG4B, AUTS2, B3GALT5, B3GNT5, BBS5, BCLAF1, BHLHE41, BKGD, BLZF1, BMPER, BOC, BRIP1, BRSK2, BTBD2, BTNL2, C22orf31, C5orf58, C8orf82, CALCR, CALCRL, CARS2, CAV2, CBLB, CCDC32, CCDC33, CCDC70, CCL19, CD55, CDADC1, CDAN1, CDC42EP4, CDH18, CDH4, CDH6, CFAP126, CHADL, CHD4, CHRFAM7A, CHRNA4, CHST11, CIRBP, CLDN4, CLEC9A, CLTB, COL15A1, COMMD3-BMI1, CSMD1, CSNK1A1, CST2, CTBP2, CTSS, CYP27C1, CYTH3, DAB2IP, DAD1, DCTD, DGAT2, DHRS7, DHRS7C, DIP2C, DLK1, DNAJB13, DNPEP, DPYSL2, DSEL, ECI2, EEIG1, EFHD2, EGFR, EIF4A3, ELN, ELOVL7, EMILIN3, ENTREP2, EPHA6, ERI2, EYA1, FAM110A, FAM131A, FAM209A, FARP2, FBXW7, FHIT, FRMD4A, FUT9, GAL3ST1, GALNT18, GDAP2, GIT1, GLI3, GLT1D1, GMDS, GNA12, GOLGA8K, GOLT1A, GPR20, GPR26, GPR75-ASB3, GPSM3, GRM6, GSE1, HAVCR1, HERC5, HNF1A, HNRNPD, ID2, IFNG, IGFBP3, IL16, IL38, INPP5A, IQGAP2, IRF4, ITGA2, JAG1, JCAD, KHDC1L, KHDRBS3, KIF12, KIF26A, KIF26B, KLC2, KLF4, KLHL29, KLHL30, KPNB1, KRT80, KRTAP10-7, KRTAP19-8, KRTAP5-11, L3MBTL4, LAMA3, LETMD1, LHFPL2, LHPP, LILRA4, LIMCH1, LIPF, LIPG, LMNB1, LMOD1, MAN2B2, MBP, MICALL2, MINAR1, MMP2, MOK, MPEG1, MTHFD1L, MTIF3, MYH7, MYOM2, NAPG, NAV3, NCAM2, NCAPD3, NCAPH, NCK2, NCOR2, NDRG1, NDUFA5, NELL1, NEURL1, NGEF, NGF, NIPA2, NIPAL2, NLK, NOTCH4, NPAS4, NR2C1, NREP, NUP42, NXN, OBSCN, OCA2, OOSP2, OR11H2, OR1D5, OR2M5, OR2T11, OR52I2, OSBPL1A, OSBPL2, OTOR, PAPSS2, PBX3, PCGF3, PDCD6IP, PDE11A, PDE1C, PDE4D, PDLIM5, PDP1, PDXK, PELI2, PFKFB3, PGCKA1, PHF14, PHYKPL, PIM1, PKN1, PLCH2, PNP, PON1, POU6F1, PPP1R2B, PPP6R3, PRAP1, PRKD1, PRL, PRR35, PTGR3, PTPRE, PVR, RAB11FIP2, RAB35, RABGAP1L, RASSF2, RASSF3, RBFOX3, RBM44, RFX3, RHEX, RHNO1, RIMS2, RIMS4, RIN1, RPAIN, RPL13, RPL22L1, RRM2, RSPH14, RTN4IP1, S1PR1, SAMD4A, SASH1, SCFD2, SCGN, SCML4, SDC2, SDF4, SEMA4A, SERPINA1, SERPINB3, SFTPC, SH3BP4, SHE, SIPA1L2, SKI, SLAMF6, SLC16A14, SLC22A17, SLC22A25, SLC25A41, SLC28A1, SLC2A14, SLC43A2, SLC44A4, SLC4A2, SLC60A1, SLC9D1, SLCO4C1, SMPD1, SNX29, SOBP, SPATA33, SPDL1, SRPK2, SSNA1, STAM, STK17A, STON2, STRADB, STRBP, SUN1, SUSD4, TAOK1, TAX1BP1, TBXAS1, TCF4, TCL1B, TENT4A, THSD7B, TK2, TMEM33, TMEM64, TMEM68, TNFAIP8, TNFRSF4, TNXB, TPRA1, TPT1, TRIM10, TRPA1, TRPV1, TSBP1, TSPAN17, TSPAN5, TTBK1, UBAC1, UBE2R2, UGT2B28, ULK4, UNC93A, UPF1, UTS2R, VAMP3, VAV3, VAX2, XPNPEP1, ZAP70, ZBTB16, ZBTB46, ZCCHC24, ZDHHC7, ZNF138, ZNF273, ZNF334, ZNF395, ZNF433, ZNF615, ZNF697, ZNF735, ZPLD1, ZSCAN30
